Source: Rummagene, which extracts columns of genes from supplementary tables. Genes are given as human symbols even where the study used another organism, and not in the table's order.

Genes (18): BDKRB2, CHRNA10, CHRNB2, CHRNA1, CHRNB1, CHRNB3, CHRNB4, CHRNA2, CHRNA5, CHRNA9, ACE, CHRNA7, BDNF, AOX1, CHRNA6, CHRND, CHRNA3, CHRNA4
Column: 1471-2350-11-14.nxml--Gene_Name
Caption: network that includes nicotine are significantly over-represented (FDR 0.029) in one relevant GEO dataset, GSE10**7**  ConceptGen resultsPTGS2EGR1JUNUBBHSP90AA1TUBA4AEPS15TUBBTUBB2CZNF581TUBB6BDKRB2TUBB3

Genes (17): JUN, DTX2, CHRNE, DRD2, HSP90AA1, NOS1, PATJ, LNX1, COMT, EPN1, COPS5, EGR1, PLSCR1, ESR1, EGFR, EPS15, CHRNG
Column: 1471-2350-11-14.nxml--Gene_Name_1

Genes (17): SLC6A4, TUBA1B, SEC24C, SLC6A3, RPS27A, TUBA1A, SLC18A2, PTGS2, TUBA3C, SP1, TUBA3D, STX5, TP53, SYN1, TUBA1C, SHC1, TRIP13
Column: 1471-2350-11-14.nxml--Gene_Name_2

Genes (16): TUBA8, ZBTB16, TUBB, TUBB3, TUBA3E, TUBB2A, TUBA4A, UBA52, TUBB2B, UBB, TUBB4B, YWHAZ, TUBB6, YWHAQ, TUBB1, ZNF581
Column: 1471-2350-11-14.nxml--Gene_Name_3

Genes (5): DRD2, MAOB, MAOA, SLC6A4, SNCA
Column: 1471-2350-11-14.nxml--Node_1

Genes (13): PTGS2, ZNF581, TUBB6, EPS15, HSP90AA1, EGR1, TUBB4B, TUBB3, BDKRB2, TUBB, UBB, JUN, TUBA4A
Column: 1471-2350-11-14.nxml--Gene_Symbol

Paper: PMC2823619
